Gene lists read by software from the paper's tables and supplementary files (Rummagene). Names were converted to human gene symbols, whatever the organism studied; row order is not kept.

Genes (10): PTPRC CD38 TFRC ANPEP GYPA CD19 CD33 CD14 THY1 CD34
Column: mmc1.pdf-2-Epitope; mmc2.pdf-9-Epitope

Paper: PMC11490927
